Paper: PMC13713367
Source: Rummagene, which extracts columns of genes from supplementary tables. Genes are given as human symbols even where the study used another organism, and not in the table's order.

Column: v1.xml-Table_3-Candidate_gene
Genes (5): DNAJC19 TBPL1 MRFAP1L1 RPS21 NABP1
